Paper: PMC11884146
Gene lists read by software from the paper's tables and supplementary files (Rummagene). Names were converted to human gene symbols, whatever the organism studied; row order is not kept.

Column: 10020_2025_1115_MOESM1_ESM.xlsx-Sheet1-Unnamed_11
Genes (7): APOE, BICC1, DHTKD1, KPNA4, NRP2, SLITRK6, TAFA5

Column: 10020_2025_1115_MOESM1_ESM.xlsx-Sheet1-Unnamed_12
Genes (6): BICC1, KPNA4, PARD3B, SEC61A2, SLITRK6, TAFA5
